Paper: PMC9095915
Source: Rummagene, which extracts columns of genes from supplementary tables. Genes are given as human symbols even where the study used another organism, and not in the table's order.

Column: Table1.DOCX-0-DDR_Components
Caption: Click here for additional data file
Genes (42): PARN, KIF1B, BARD1, BBC3, PTEN, CCT5, RPRD1A, BIK, POLH, CENPN, FIP1L1, RAB3IP, GLS, CPSF1, GADD45A, CDKN1A, WDR33, BRCA1, ASCC3, CDK12, MDM4, CPSF4, SMARCA2, MBD1, PPM1B, TMEM267, MSL1, E2F1, PABPN1, ELAVL1, RFC3, UBA5, PIP5K1A, TP53, ZEB1, DHX36, PTPN6, CDK13, FAS, CCND1, PRKCD, MDM2
